Gene lists read by software from the paper's tables and supplementary files (Rummagene). Names were converted to human gene symbols, whatever the organism studied; row order is not kept.

Genes (46): ARHGEF17, CAVIN2, CCR2, CHRDL1, CLEC2B, COL28A1, CPM, CSF1R, CYSLTR1, DOCK8, EDIL3, EFS, EMILIN1, EVI2B, FXYD6, GAS7, GIMAP1, GIMAP8, GLI1, GZMA, HLA-DPB1, IGF1, IL18BP, LDB2, LOX, LPAR1, MPDZ, MSN, MXD1, MYLK, NXPE3, PRKAR2B, RAB34, RGMA, RHOJ, RUNX1T1, SERPINF1, SETBP1, SYNE3, TCF4, THSD7A, TIMP3, TMEM47, WAS, WWTR1, ZFPM2
Column: 170289.f1.pdf-443-FYB

Genes (49): AKAP12, ANTXR1, ARHGAP25, ARMCX1, AXL, C14orf132, CALHM2, CD3D, CD3E, CD86, CEP85L, CRYAB, CTSC, CYLD, DKK3, ECSCR, EPB41L3, ETS1, EVL, FAM13C, FAM78A, FERMT2, FNBP1, HEG1, HLA-DOA, IL6R, ITK, JAZF1, LHFPL6, LUM, MS4A6A, MSRB3, MYO5A, NDN, NRP1, OLFML1, OLFML3, PDGFRA, RBMS1, RCAN1, RECK, SCG2, SPARC, STAB1, STOX2, TARP, TNFRSF25, VSTM4, ZNF304
Column: 170289.f1.pdf-444-CD36

Genes (48): AMOTL1, ANGPT1, AP1S2, ARHGEF6, BUB1, CALD1, CFAP263, CMTM3, COMT, CSPP1, CTSZ, DARS2, DDR2, DLGAP4, ECM2, ENC1, EXOSC8, FANCI, GIMAP5, HLA-DRB1, ITGA6, JAM3, LAMA4, LAYN, MAPK10, MCM8, MORC4, NOC2L, PALM2AKAP2, PDLIM3, PLOD2, PRDM1, PREX2, PTPN22, PTPRM, RAB37, RBMS3, RPL35A, S1PR1, SKA3, SLC7A6, SRSF3, ST7L, TNS1, TSC22D3, UBE2V1, ZEB1, ZNRF3
Column: 170289.f1.pdf-445-FLI1

Genes (48): ADH1B, APBB1IP, AQP3, CA1, CA7, CCDC86, CCN1, CD53, CD93, CHGA, CHI3L1, CLU, COL5A1, COL6A3, CXCR4, DCAF13, DDR2, DUSP1, E2F5, ETS1, FRMD6, GREM2, HEG1, HLA-C, HLA-DQA1, HLA-DRA, HMMR, INSL5, KIF20A, LAPTM5, MPEG1, MS4A6A, MYH11, NNMT, NTN3, PLN, PLSCR4, PMP22, RAB31, RELL2, RFTN1, RGS2, SGCD, SLC26A3, SYNPO2, TYROBP, XPOT, ZG16
Column: 170289.f1.pdf-446-CDC6

Genes (48): ADAMTS9, ADH4, ALOX5AP, ANGPTL1, ANPEP, APOL3, AQP8, C1QA, C1RL, CA4, CD177, CDH5, CDHR5, CFD, CFI, CLCA1, CLEC3B, CYBRD1, DNASE1L3, EDN3, FN1, GUCA2B, HCLS1, HIC1, HLA-DPB1, HTRA3, JCHAIN, KRT20, LCP1, LRRC19, MUC4, MYLK, OLFML2A, PDE9A, PFDN5, PIGZ, PKIB, PYY, RTN1, SCARA5, SCGN, SCNN1B, SDCBP2, SOCS3, SPIB, TNFAIP3, VSIG2, VWA5A
Column: 170289.f1.pdf-447-CTGF

Genes (43): ABCA1, ABI3BP, ADAMDEC1, ADGRL3, CD84, CES2, CFHR1, CILP, CNR1, CTSO, EFS, EVL, FSTL1, FXYD3, GCNT2, GUCA2A, HLA-DOA, INHBA, KCNE4, LGALS2, LGALS4, MS4A7, MYOM1, NEU4, NTN1, NXPE4, P2RY13, PCK1, PI16, PLAC8, PLVAP, PPP1R14A, S100A9, SERPINF1, SLC2A4, SPINK5, TF, TSPAN1, TTR, UGT2B4, UGT2B7, WFDC1, XKR4
Column: 170289.f1.pdf-448-ENTPD5

Genes (48): ABHD3, ADAMTS1, AKAP12, AOC3, APOA2, APOC1, ASB2, ASPA, BASP1, C1orf115, CFH, COL6A2, COX7A1, COXFA4L3, CRISPLD2, DSC2, ECRG4, EPHA10, ETHE1, EYA2, FEV, GC, GPA33, HSD17B2, IL6R, KLF4, KRT19, LOXL2, MATN1, MT1F, MT1H, MTSS1, MYOT, NR3C2, NR5A2, P2RY14, PLG, PTPRH, RHBDL2, SELENOP, SELPLG, SLAMF8, SOSTDC1, STYK1, SULT1A2, TGM2, UGT1A8, ZBTB16
Column: 170289.f1.pdf-449-11-Sep

Genes (46): ANO9, C1QB, CBX7, CHL1, CTSG, CYP3A4, DCN, EPS15, FABP1, FAM107A, FAXDC2, FOXF1, FPR2, FXYD1, GSN, HBB, HIGD1A, HMGCS2, IL11RA, IL1R2, IRAG1, ITGAL, LRRN2, LYVE1, MT1E, PALLD, PDGFRB, PIGR, PLEKHO1, PRPH, PXDN, RCAN2, RGS9, SCNN1A, SIDT1, SLC44A4, SLC9A9, SPON2, SRI, TMEM220, TMEM54, TP53INP2, TST, TXNIP, VSIG4, ZNF575
Column: 170289.f1.pdf-450-CD14

Genes (45): AHCYL2, CALCRL, CCL14, CHST5, CLDN7, CTSL, CYP2C8, CYP4F12, DHRS11, DUSP26, FAM3D, FMO3, GIPC1, GOLM1, GPC6, HIGD2A, KRT14, LGALS1, LRRC1, MATN2, MGP, MT1G, MTM1, MUSTN1, MYL6, MYO1A, NEDD4L, NOTCH3, OPTN, PAH, PCDH7, PDE5A, PECAM1, PLPP1, PPARGC1A, SEMA4G, SMPD3, SSPN, ST6GALNAC6, TIMP2, TMEM45B, TSPAN7, TUB, TUBB2B, VILL
Column: 170289.f1.pdf-451-ACACB

Genes (43): ACADS, ADH6, ANK3, ANXA11, AP1S2, APOE, CD163, CD3D, CD74, CGN, CLMN, CNGA3, FARP1, FBLN5, FCER1G, FLNC, FMO4, GFRA2, GLIPR2, GNA11, GNAI1, HLA-DMB, HSD17B6, KIAA0513, KLKB1, MSN, MT1X, MXRA5, NANS, PIP5K1B, PLIN1, PXMP2, RDH5, SERINC2, SERPINA3, SERPINA6, STAP2, STOM, TCF21, TEF, THBD, UGP2, ZZEF1
Column: 170289.f1.pdf-452-SATB2

Genes (48): ABCA6, ARRDC4, BCAR1, CYSTM1, DST, EIF4E3, EPHX2, FGFR2, FOS, FOXN3, GNAQ, GSTM2, IFFO1, IL1B, IL6ST, KLF6, LDB2, LGALS3, LRRC32, LTBP4, MAOA, MMP9, MT2A, NCF1, PBLD, PCSK6, PDE2A, PLAT, PLCD1, PLCE1, PPP1R12C, RBMS1, RHOB, RILP, RIOK3, SASH3, SELENOM, SH3BGRL2, SLC1A7, SLC25A23, SLC35A3, SPI1, SYNDIG1, SYTL2, TGM4, TLE5, TNFSF10, TRPM4
Column: 170289.f1.pdf-453-PAPSS2

Genes (44): ACP5, ADD1, BCAR3, BTK, CALM1, CAMK2N1, CASQ2, CDH19, CIPC, CLTB, CPT2, CRY2, GBP2, GPM6B, GPR176, HLA-DQB1, IGL, INPP5A, LARGE1, MAGI2, MXI1, MYO1C, NDRG2, OLFML2B, PCSK1N, PINK1, PLXNA2, POLD4, PPARGC1B, PTK6, S100A10, S100B, SHROOM3, SQOR, SYTL4, TDRD10, TFCP2L1, TMT1A, TOM1L2, TRANK1, UGDH, VAMP8, VMP1, ZNF219
Column: 170289.f1.pdf-454-GPD1L

Genes (47): ACAN, AGO2, ALG5, BMS1, C5orf46, CBX3, CCND2, CCT2, CEACAM5, CLEC5A, CMTM8, COL1A2, CTNND1, CTSK, DIAPH1, DKK4, EGFL6, FEN1, G0S2, GAPDH, GSTO1, HDAC2, IBSP, IFITM1, IGHMBP2, IL24, IL2RB, KHDC4, LIPG, LPGAT1, NME1-NME2, NPAS2, POC1B, PPRC1, PRELP, RPL28, SFTA2, SHMT2, SNRPE, SOX4, SULF1, TG, TKT, TRIM21, TUBA4A, YAE1, ZPR1
Column: 170289.f1.pdf-455-COL6A1

Genes (47): ADGRG1, BARX1, CCL11, CCN4, CCND1, CCT6A, CDK1, CFAP92, CIMIP2C, COL11A1, CXCL6, DTL, E2F3, ENC1, FUT1, GALNT6, GNL3, GTF2IRD1, IARS1, KLK7, MARCKSL1, METTL13, MMP11, NFE2L3, NOL8, NOP16, OLA1, PARPBP, PDPN, PDXK, PKM, PRSS22, PTTG1, RAD23B, RAD54B, RNF183, RUVBL2, SERPINE2, SLC6A20, SLC7A5, SNRPF, SRPX2, SULT1C2, TAF1D, TPD52L1, UTP14A, ZNF593
Column: 170289.f1.pdf-456-LOC10013305

Genes (49): ALKAL1, ANKLE2, ASCL2, BUB1, CCL20, CCNT1, CDH3, CENPA, CKS2, COL10A1, CSE1L, CXCL5, DACH1, DKC1, DPEP1, DSG3, ECT2, EEF1E1, GART, HOMER1, HSPH1, IGFL2, KCNH8, KIF26B, KLK10, KLK12, KPNA2, KRT6B, MACC1, MAD2L1, MET, MKI67, MMP10, MMP7, NEK2, PERP, PI3, PLEKHS1, PUS7, RNF43, RRM2, S100A2, SCD, SLC12A2, SORD, SOX9, TGFBI, TRIP13, VSNL1
Column: 170289.f1.pdf-457-PPAT

Genes (46): ACOT11, AKAP5, ALDH1A1, ANO5, ASAP3, B3GNT6, CA4, CACNB2, CD1D, CEACAM7, CHST5, CLCA4, CREB3L1, CWH43, DQX1, ERN2, FABP1, FOXA1, FOXP2, GLIS3, HGD, HMGCS2, IRAG2, ITM2A, KCNK10, KCNMA1, KLF4, KLF9, MMP28, MUC2, MUC4, NR3C2, PADI2, PPP1R9A, PTGDR, RAB27B, SCGB2A1, SCIN, SERTAD4, SPDEF, SPINK4, SYT17, TMT1A, TPBG, ZBTB7C, ZG16
Column: 170289.f1.pdf-458-SERPINB5

Genes (48): ACTG2, AKAP19, AQP8, B3GALT5, CBFA2T3, CCNJL, CEP295, CHGA, CHP2, DEGS2, DENND1B, DOCK8, DPF3, EDIL3, EFHC2, EFNA5, FARSB, FRMD3, GOLM1, GRAMD2B, HPGDS, KLK1, KSR2, LAMA1, MATN2, MCTP2, MDFIC, MS4A12, NR5A2, OR51I1, PDE4D, PLCE1, PLCL2, POU2AF3, PPP1R36, PRKACB, PSMG4, RNF125, SIDT1, SLC16A7, SLC9A2, SPATA18, TEP1, TEX9, TNFRSF11A, TRPM6, VILL, VSTM2A
Column: 170289.f1.pdf-459-MOGAT2

Genes (45): ABCA5, ACVRL1, ADH6, ANG, ARMCX4, BCAR3, BMP2, C1orf21, CAPN13, CARD16, CCDC68, CCL28, CXCL14, DST, EBF1, EHF, FAS, FYB1, GNE, GPR27, HNRNPD, INTS6L, ITLN1, KCTD1, LXN, PAFAH2, PAGR1, PARVA, PHF7, PLAC8, PNISR, QSOX1, RAB26, RAB27A, SIAE, SMIM14, SPECC1, SSTR1, STYK1, SYTL2, TCEA3, TEX11, TOX, TTLL5, UBQLN4
Column: 170289.f1.pdf-460-LOC10050658

Genes (44): ADAMDEC1, AKAP10, ALDH6A1, ARMC8, ATOSA, ATP8B1, BBIP1, CAPN5, CHD9, DAPP1, DMXL2, EHHADH, ELAPOR1, ENOSF1, ENTPD5, FAM149A, FBLN1, FRMD4B, GNAQ, KIF13A, LIMA1, MAOA, MGLL, MIS18BP1, MMP3, NAB1, PGAP1, PLEKHH1, PPP1R12B, PTPN21, PTPRH, PYY, RAP1GAP, REG4, SAMD13, SBF2, SEMA6A, SIPA1L2, SLC22A23, SLC35A1, SLC44A1, TPSG1, TRAPPC10, VPS26A
Column: 170289.f1.pdf-461-CLMN

Genes (42): ABCC3, ACACB, ACKR1, AHNAK, AKR1B10, BEST2, C2orf72, CEP70, CMAS, CPEB3, CWF19L2, DTWD1, EXPH5, FGD4, FOXP1, GPA33, HSBP1L1, HSD11B2, LYST, MON2, NHSL1, PCLO, PGAP4, PGCKA1, PLCD1, PPP2R3A, RBM25, RELCH, RNASE4, SCAPER, SELENBP1, SGSM3, SPARCL1, SULT1A3, SUPT20H, TET2, TFF3, TLE1, TNFRSF10D, U2SURP, VIP, VWF
Column: 170289.f1.pdf-462-LEAP2

Genes (49): ACAD10, AMY2B, AP4B1, BLTP1, CAMK2D, CASD1, CCDC112, CCDC14, CCL13, CD74, CDC50B, COXFA4L3, CPA3, CRACR2A, CRYZL1, EPB41L4B, ETFDH, FAM162A, FOXF1, FOXF2, FUBP1, GLTP, GPATCH2, HNF1B, MAB21L2, MYO1C, MYOF, NAPEPLD, PALLD, PAPSS2, PGM5, PHYKPL, PIGN, PLD1, RABGAP1L, RBBP4, RNASEL, SCARA5, SDCBP2, SLCO2A1, SMCHD1, SPON1, SYTL4, TPT1, TRUB1, TSPAN13, VSIR, WDR7, ZSWIM6
Column: 170289.f1.pdf-463-NEDD4L

Genes (44): ACAA1, ANKRD36, CBX3, CCDC59, CD79A, CTSG, CYP2R1, DNAJC4, ECHDC2, EPCAM, EYA3, FAM161B, GOLT1B, GRIN1, KIF11, KIF15, LONP1, MALL, MS4A8, MTA2, MTERF3, MTHFD2L, NEMF, NEUROG3, NSG1, NUP107, PLAT, PPP1R13B, RGMA, RGS12, RHAG, RIPK2, SYNJ2BP, TCF21, TMEM43, TMEM54, TMIGD1, TMSB10, TRIQK, TSPAN7, UNC5B, VPS13D, ZBED8L, ZMYND19
Column: 170289.f1.pdf-464-NKTR

Genes (49): ANO3, BPI, C10orf71, CAD, CCL4, COL18A1, COQ8B, CPSF4, CSNK2B, ENO1, EPPK1, FANCG, FANCL, FCHSD1, GINS2, GTF2IRD1, GZMB, JAG2, KDM2B, KIF2C, L3MBTL2, MROH8, MTG2, NCAPG2, NUP205, NUP85, OAS3, OIP5, OLR1, PCBP3, PDZD2, PHF11, PORCN, PSMA1, QPCTL, RAB15, RBM28, RFC5, RTL10, RUVBL1, RUVBL2, SLC25A32, SLC38A3, STT3A, TIE1, TIMELESS, TMEM91, UTP25, WDR43
Column: 170289.f1.pdf-465-PSD2

Genes (49): ADAMTSL2, AMPD2, ANGPTL4, AOC2, BHLHE22, BMAL2, CBFB, CBS, CBX4, CDC42EP1, CDH26, CECR2, CFAP97, CHD7, CLCN7, COL24A1, CSE1L, DOK1, FUT8, HEATR4, HOXB6, HS2ST1, ILF3, ITGAM, JAKMIP2, KIF19, KIF20A, KIF9, LY6G6D, MAK, MICB, MRPS17, MYO1H, NFE2L3, NOP56, NRK, NUP37, PITX1, PLIN2, POLN, POLR1D, PSAT1, PTCD1, RFX4, SLC26A4, SORD, TMEM109, USH2A, ZWILCH
Column: 170289.f1.pdf-466-ARIH1

Genes (49): ABCA13, AHCY, ALDH4A1, ANKFN1, BCL6B, BOP1, CA6, CARD11, CASS4, CCDC92, CCNA2, CDC6, CEP250, CTNNBL1, CYP1B1, DCC, EIF3B, EVA1A, FBXL13, FGD5, ICAM1, INTS13, IQCH, KRT39, KYAT1, LIN7A, MCM7, MMP13, MSLN, NALCN, NEB, NPHP1, NPVF, ODAD4, PKD1L3, PLD6, PPM1F, PRDM8, PSAP, PSMB8, PSMG1, RAPGEF4, RHBDF1, TMEM14A, TMEM161A, UBE2L6, VARS1, WDR31, ZNF474
Column: 170289.f1.pdf-467-EYA1

Genes (46): ABCC2, ADAMTS3, CA9, CAMSAP2, CDC25B, CFI, CGNL1, CLNK, DEPP1, DNAAF4, EDAR, EFNA3, EIF2AK2, EIF5A, F12, F5, FEN1, GBP1, GINS1, GPX1, HNRNPL, INHBE, KIF4A, LCA5, LGR5, LMNB2, MACC1, MAEL, MED25, NCOA3, NNMT, NPC1L1, NT5DC2, NUTF2, OBI1, PPP4R4, PTPRU, RFC3, SHMT2, SLC7A5, STAT1, STAU1, STK31, TEAD4, TRIP13, XKRX
Column: 170289.f1.pdf-468-AP1S2

Genes (49): APOE, AQP9, ASGR2, B3GLCT, BMP7, CD81, CDH2, CERKL, CLDN2, COL1A2, COLEC11, CP, CPB2, CXCL1, CXCL10, CXCL9, DACH1, ECT2, FMO3, FOXM1, FTL, GPSM2, GRAMD1B, HSD11B1, IFIT5, IFITM1, IL24, KCNJ15, KLK6, MCM4, MIF, MMP11, MMP14, NKD1, OLFML2B, PBK, PIWIL1, PMAIP1, SERPINA5, SERPINF2, SIM2, SLCO1B3, SOD2, SRPX2, SULT2A1, TACSTD2, TMEM97, TMPRSS3, VNN1
Column: 170289.f1.pdf-469-CEP55

Genes (49): AGXT, AHSG, AMBP, APCS, APOA2, APOB, APOC1, APOC2, APOC3, APOH, ASGR1, C4BPA, C5, C6, C8A, CXCL3, CYP2C8, CYP2E1, DSC3, DSG3, F2, FCN3, FGG, FGL1, GC, HAMP, HP, HPD, HPX, HRG, IL1A, ITIH1, KNG1, KRT23, LBP, MAP3K20, MMP12, ORM2, PLG, RBP4, SAA4, SERPINA3, SERPINC1, SLC13A5, SRSF6, TCN1, TF, TTR, VTN
Column: 170289.f1.pdf-470-C3

Genes (48): ABCA8, ADAMDEC1, APOA1, ATP8B1, B3GALT5, CCDC18, CD47, CHL1, CKB, CLCA1, CPA3, CRP, DPT, DST, F13A1, FBLN1, FGA, FGB, FGL2, FRZB, FTH1, GCG, GCNT3, GSN, HELZ2, HSD11B2, ITM2C, KDM5D, KLF4, KLRB1, KRT20, LGALS4, LRRC19, MEP1A, MGLL, MYH11, NSMAF, ORM1, PADI2, PTGER4, RCAN2, REP15, SCNN1B, SLC26A2, SLC9A2, SPARCL1, SSPN, TNFRSF17
Column: 170289.f1.pdf-471-ALB

Genes (45): AKAP9, AOC3, BHLHE41, CAPN5, CBX3, CCDC59, CCL23, ENDOD1, ENO1, ENTPD3, ENTPD5, FAS, FRYL, GOLT1B, HERPUD1, KIF11, KIF15, KIT, LGALS2, LMNA, LONP1, LPAR1, MALL, MAOA, MTA2, MTERF3, NAAA, NR3C2, NUP107, NUP205, OIP5, PAG1, PDGFRA, RIPK2, RUVBL1, SET, SPIB, SRI, ST7L, STMN2, STT3A, TDP2, TIMELESS, TSPAN3, VSIG2
Column: 170289.f1.pdf-472-ETHE1

Genes (49): AHCY, BMAL2, BOP1, CAD, CBFB, CCL4, CCNA2, CDC42EP1, CDC6, COL10A1, COL11A1, COL1A2, CSE1L, EPPK1, FANCG, FANCL, FAP, FUT8, GINS2, GTF2IRD1, GZMB, HS2ST1, ICAM1, INTS13, JAG2, KIF20A, KIF2C, MCM7, MICB, MRPS17, NCAPG2, NFE2L3, NOP56, NUP37, NUP85, OAS3, PITX1, POLR1D, PSAT1, PSMG1, RAB15, RBM28, RFC5, SLC25A32, SORD, UBE2L6, VARS1, WDR43, ZWILCH
Column: 170289.f1.pdf-473-RUVBL2

Genes (49): AGT, ALDH3B2, ARL4A, ATP6V0A4, B3GLCT, BTG1, CDC25B, CEP55, CFB, CXCL10, CXCL3, CXCL9, DPYSL3, ECT2, EIF5A, F12, FEN1, FOXM1, FSTL3, GINS1, HBG2, HILPDA, HNRNPL, KIF4A, KLK10, LGR5, LMNB2, MCM4, MGST1, MIB2, MIF, MMP12, MYT1, NT5DC2, NUTF2, PBK, PMAIP1, RFC3, SHMT2, SLC7A5, SOD2, SPP1, SRSF6, STAT1, TACSTD2, TEAD4, THBS2, TMEM97, TRIP13
Column: 170289.f1.pdf-474-GBP1

Genes (46): ABCD1, ABLIM2, AKAP17A, AP1S2, ARMC10, ARNT2, ASB4, ATP1A1, BCAS4, CD99L2, CDS1, CLEC11A, CORO1A, CRIM1, CTPS2, CYBRD1, DDAH1, EPHB4, FGFRL1, FUCA1, GAMT, IGFBP2, ITM2C, KCNH2, KRT8, LRIG1, MAOA, MAPK9, MFAP2, MIA, MSI2, NAA30, PAAF1, PALLD, PDHA1, PHLDA1, PPARG, RAB9A, RBP7, SLC27A2, TMEM60, TTC39C, TUBB2B, TXNDC12, UGT1A3, WDR72
Column: 170289.f1.pdf-475-FGF3

Genes (44): AXL, BCAP29, BCL2L15, BMP7, CD99, CEACAM6, CNKSR3, COPS6, CXCL16, DUS4L, EDARADD, ENC1, FCMR, GPX2, GTPBP6, GYG2, HPGD, ID2, IDS, IFITM2, IRX3, KIF1A, MARCKS, MCOLN2, MRPS6, MSX1, NCALD, NOX1, NPC2, NUAK1, PCSK1N, PTGR1, REG1A, REG1B, REG3A, REG4, ROR2, S100P, SCD5, SLC1A3, SPINK1, SYK, TGFBI, TMEM98
Column: 170289.f1.pdf-476-MID2

Genes (48): AREG, ASCL2, ATP10B, C4BPB, CCL20, CDH17, CDX1, CDX2, CEACAM1, CEACAM5, CLRN3, COL17A1, CRIPTO, CYP2B6, DDC, DEFA5, DMBT1, DPEP1, DSG3, DUOX2, EPS8L3, FABP1, FERMT1, GPR15LG, GUCY2C, HNF4A, LEFTY1, LGALS4, MMP3, MS4A12, MUC12, MUC13, MUC2, MUC3B, NR1I2, OLFM4, POF1B, RETNLB, RNF128, SPINK4, TFF2, TFF3, TOX3, TRIM15, TRIM31, USH1C, VIL1, ZG16
Column: 170289.f1.pdf-477-TFF1

Genes (46): ABCC2, ACE2, ACSL5, AGR2, AKR1C3, ANKRD40CL, ARL14, ARSL, C2CD4A, CA1, CDA, CDCA7, CEL, CFTR, CTSE, CXCL8, EREG, ETS2, FGFR4, FOXA2, FUT4, GPA33, IHH, ITGA2, IYD, LRRC19, LY6G6D, MMP1, MMP12, MUC17, PLA2G2A, PPARG, PRAP1, PRSS3, RAPGEFL1, RUBCNL, SDR16C5, SERPINB5, SLC39A5, SLCO1B3, TCN1, TMED6, TRABD2A, TSPAN8, UGT1A1, WNK4
Column: 170289.f1.pdf-478-FUT6

Genes (48): ADCYAP1, AXDND1, BAIAP2L2, BCL2L14, BCL2L15, CALML4, CCL18, CDHR5, CENPV, CLDN2, CYP3A5, FABP6, FAM3D, FFAR4, FOXA3, FXYD3, GIPC2, GMDS, HCAR3, HEPACAM2, HNF4G, IL1A, ITPKA, L1TD1, LRATD1, LRP4, MXD1, MYB, MYO7B, NQO1, PARM1, PIP5K1B, PLS1, PROX1, PTPRO, SATB2, SLC12A2, SLC25A15, SLC5A9, SLC6A14, SLCO4A1, SMIM24, TFPI, TMEM37, UGT2A3, UGT8, XK, XPNPEP2
Column: 170289.f1.pdf-479-PLCB4

Genes (47): A1CF, ABCB1, AKR1C2, ANG, BCAN, CHRDL2, CKMT1A, CLC, CXCL6, CYP2J2, DNASE1L3, DOK4, EDN3, FA2H, FAR2, FIBCD1, GGH, GNG4, GPSM2, GSDMB, HEPH, HKDC1, HSD11B2, IL22RA1, IL33, ITGA6, JPH1, KIF21B, MYO1A, NEK3, NOTUM, PCCA, PLEK2, PPP1R14D, PPP1R1B, PTGS2, PTPRH, RNASE4, RNF43, SDCBP2, SKP2, SLC1A7, SMAGP, TESC, TM4SF20, TMEM54, TRPA1
Column: 170289.f1.pdf-480-ACSL6

Genes (44): ADGRG7, AKR1C1, ALDH1A1, ANKRD22, BIRC3, BMP2, CCND2, CES2, CTSW, ENPP3, EPS8, F12, F2RL2, GLRX, GRM8, GRTP1, HOXD10, HOXD13, ID1, IL1B, ME1, MET, MTMR11, NFE2L3, NHSL1, NOSTRIN, NRARP, PAQR8, PLA2G10, PLBD1, PREP, RBP2, SCML1, SERPINB1, SLC13A3, SLC44A3, STAMBPL1, TMEM259, TPSG1, TRPM6, TST, TTLL6, VAV3, VSNL1
Column: 170289.f1.pdf-481-CYP2S1

Genes (45): ABHD17C, ADAP1, AKR7A3, APOBEC1, ASPH, AXIN2, CASP1, CASP5, CD44, CD46, CDK8, CERS6, ETHE1, FGGY, FMO5, FOXP2, FRYL, GNE, HR, IL3RA, KITLG, LIMA1, LNX2, MAP3K20, MLKL, MUC3A, MYH14, NAMPT, OTULINL, PDSS1, PHLDA1, PIGZ, PIWIL1, PLD1, PROSER1, PRSS1, RAB15, SEMA4G, SH3BGRL2, SOD2, SOWAHC, ST14, STK26, UNC5CL, ZNF703
Column: 170289.f1.pdf-482-ANXA4

Genes (46): ACTG2, AMACR, AXIN2, B4GALT6, CALD1, CDHR1, CFAP263, CMAS, COL11A1, COL15A1, COL6A1, CTSK, DDX31, EFNA3, FOXA2, GAS1, GREM1, HCCS, MCRIP1, MFAP2, MFAP5, MMP1, MMP11, MMP3, MYH11, MYL9, MYO15B, NPIPB3, PHF19, RAPGEF5, RAX2, RHEB, RNF43, SFRP4, SPOCK1, SULF1, SYNGR3, TAGLN, TLX2, TMEM158, TNC, TPM2, URI1, WNT5A, ZNF777, ZNRF3
Column: 170289.f1.pdf-483-FAM102B

Genes (47): AADAT, ABHD11, AKR7A3, ALDH1B1, ALDH6A1, APOL6, ARRDC4, C8orf33, CADM3, CALD1, CFTR, CRELD2, CROT, CXADR, CYP2S1, DAO, EXPH5, FASTKD4, GGH, GPR82, HLA-DRA, IYD, L2HGDH, MACROD1, MEST, MFAP2, NETO2, NMNAT3, P2RX1, PARP9, PHF14, PIGL, POF1B, PPM1H, PRMT3, PUS7, RAB40B, RMDN2, SERF1A, TMEM201, TOP1MT, UTP4, WNK4, XCR1, ZKSCAN1, ZNF703, ZNF704
Column: 170289.f1.pdf-484-ARHGAP8

Genes (46): ACADM, ASB2, BLNK, CD1E, CFD, CHRND, COL15A1, CPT2, CTSC, CTSK, CYP4F22, CYSLTR1, ECI2, EDIL3, EPG5, ETFDH, FOLR2, GBP2, GSG1L, HLA-DPA1, HLA-DRB1, KLRF1, LILRB5, LOC728392, LST1, MAL, MATN2, MMP11, MPEG1, NLRC5, PLCE1, PSKH2, RASA4, SAMD15, SFRP4, SPMIP4, SPOCK1, STAT1, SULF1, TAGLN, TMEM158, TNXB, TPM2, TRDMT1, UBE2L6, WNT5A
Column: 170289.f1.pdf-485-GPR34

Genes (46): ANK2, ASAP3, ASXL3, ATP2A3, BTN3A3, CARD16, CCR2, CD27, CD40, CIITA, CLEC10A, CNTN4, COL6A1, EPHA7, FGFR2, FSIP2, GATM, GPR156, GRIN2A, HLA-DMA, HNF1B, HS2ST1, IGF1, IGLL5, ITGA8, KCNIP4, KLF15, KLRB1, MPP4, MYO1A, NDRG2, PEBP4, POU6F1, PPP1R36, PSMB9, RHEX, SCN9A, SFMBT2, TEK, TNFRSF11A, TPSAB1, TPSB2, TSLP, VWA5A, WNT7A, ZDHHC2
Column: 170289.f1.pdf-486-MYL9

Genes (44): ADAM28, ADGRG4, ADH1A, ALDH1A1, ATP13A4, BCHE, BCL2, CA12, CDK3, CES3, CHL1, CLEC4G, CNR1, COL11A1, COL4A5, CYP2C9, DCANP1, DQX1, ELANE, EPHX2, F13A1, FCER1A, FXYD1, GAS1, GGTA1, GPR17, HMGCLL1, HPGD, HPGDS, MMP1, MMP3, MOBP, MYH11, NRG4, PBLD, PDGFD, PKNOX2, PRIMA1, PTPRZ1, SCN3A, SCN3B, SPINK2, TLR7, TNC
Column: 170289.f1.pdf-487-ACADS

Genes (47): ABI3BP, ACSM3, ACTG2, ADGRL3, ADH6, AFF3, ALKAL2, AMPD1, ANPEP, ATP1A2, C16orf89, CEACAM21, COL4A6, CRHBP, EGFR, ENPP6, FOXD3, GPM6A, GREM1, HAPLN1, HTR4, LIFR, MFAP5, MT1F, NAP1L2, NXPE1, P2RY12, PADI2, PCSK2, PTGDR2, RDH5, SAMD9L, SCUBE2, SEMA3E, SLC39A5, SLC3A1, SOX10, SPTLC3, STMN2, STOX2, TAFA2, TNFRSF17, TRHDE, UGT1A1, UNC5C, XKR4, ZBTB7C
Column: 170289.f1.pdf-488-C1orf175

Genes (47): ABCA8, ADAMDEC1, ADH1B, ADH1C, ANGPTL1, BEST4, BMP5, BRINP3, BTNL8, CA7, CDH19, CNTN3, CP, CWH43, CXCL12, CYB5A, DNASE1L3, GCNT2, GLP2R, HHIP, HLA-DQA1, HLA-DQB1, HMGCS2, LITAF, MAMDC2, MT1M, MYOT, NEXMIF, NPY1R, NRXN1, PLP1, PTGDR, PXDN, SCARA5, SCN7A, SH3GL2, SLC25A34, SLC38A4, SLC51A, SOSTDC1, SPIB, UGT1A10, UGT1A8, UGT2B15, USP2, VSTM2A, ZIC2
Column: 170289.f1.pdf-489-GFRA2

Genes (44): ABCB1, ABCC4, ADGRA2, APH1B, C1QTNF1, CD70, CDC42EP5, CDH3, CIB2, DLX2, EMSY, EPB41L3, FSCN1, FUT1, GALNT12, GNAL, GXYLT2, IL37, KLC3, LMF1, MRAS, MXRA7, NPL, PARVG, PDGFC, PGCKA1, PHLDA3, POU2AF2, POU2AF3, PRODH, RAB26, RAC3, RHBDL1, SHH, SORBS3, TCF4, TIMP3, TLE2, TNFRSF18, TTL, UNC5A, WNT4, ZNF358, ZNF704
Column: 170289.f1.pdf-490-TCEA3

Genes (45): AGMAT, AIFM3, ALDOC, ARHGAP32, ARHGEF10, ASPHD2, ATP13A2, ATP6V1E2, C9orf40, CLN3, CNDP2, CNFN, CPS1, DNAJC4, DPH5, DPH6, DYRK4, GAMT, HAUS4, HSPB1, HYI, KAZN, KLF11, KLK12, KRTCAP3, LTBP3, MCCC1, MDK, METTL21A, MMS19, NAGS, NEO1, NOX1, NTAQ1, PCCA, PKIG, PROCR, RABL6, RPL13A, RPL35A, SAXO5, SH2D2A, SH3YL1, SLC25A21, THNSL1
Column: 170289.f1.pdf-491-FADS2

Genes (47): ARL2, ARPC3, ATP5MC2, ATRAID, BIRC6, CHST3, CXXC5, DELE1, DNPH1, DPY30, EIF4B, EXOSC1, FRAT2, GART, GDF11, HSBP1L1, HYKK, JPT1, KAT6A, MAGED1, MARVELD1, MBD4, MIPEP, NCBP3, NIPSNAP2, NOA1, NOB1, NTPCR, PREPL, PYGL, RBCK1, SCCPDH, SH3BGRL2, SLC17A9, SLC25A6, SLC38A10, SLC39A4, SMARCD3, TAF1D, TBC1D1, TIMM8B, TMEM18, TMEM50A, TPD52L1, WDR4, ZFAND2B, ZFP62
Column: 170289.f1.pdf-492-STRADB

Genes (47): ALDH3A1, ARGLU1, ARPC5L, ASH1L, ATXN1, DNAJB6, DOLPP1, DSC2, DSG2, ESYT2, FRG1, GAPVD1, GGCX, GPS2, H1-2, HOXA13, HOXB7, ING2, INO80C, MAPRE2, MECOM, MRPL35, MSN, NBN, PABIR2, PIGN, PIK3C3, PRRG4, PSMD5, PTBP3, RB1, RHOU, SELENOW, SGCB, SLC16A1, SUGT1, TM9SF3, TNRC18, TTC39C, TXNDC9, UBE3C, UPF3A, VAPA, VAPB, YTHDC2, ZC3H13, ZCCHC2
Column: 170289.f1.pdf-493-GPR107

Genes (42): ACHE, AKAP12, ANO5, BAG6, BTNL8, C11orf86, CD177, CEACAM7, CLCA4, CRYBA2, CYBRD1, DHRS9, DPEP2, ENOSF1, FAM50B, GEM, LGALS2, LIMCH1, MALL, MT1M, NIBAN1, OLFM1, PRUNE2, PTGR1, PYY, RASA1, REG1A, RTTN, SERPINB5, SH3TC2, SLC15A1, SLC25A34, SLC51B, SPIN3, SPINK5, STMN2, SYNJ2, TCERG1, UGT1A6, ZG16, ZNF426, ZNF558
Column: 170289.f1.pdf-494-TUG1

Genes (46): ALKAL2, APBB1, AQP8, BEST4, CA7, CCDC102B, CDA, CELA3A, CELA3B, CHGB, CTSW, DSEL, ENPP6, EPB41L3, FEV, FIGN, FN1, GDPD2, GPAT2, GPRC5B, GUCA2A, GUCA2B, HPGD, HRCT1, HSD17B2, HTR4, IGF1, IL16, LRRN2, MESP2, NEXMIF, NR5A2, PAPPA, PKNOX2, PLEKHG2, PRKAA2, RAB9B, SDCBP2, SLC6A13, SLCO2B1, SOSTDC1, TAF13, TCF21, TPH1, TRPM6, ZNF568
Column: 170289.f1.pdf-495-CA2

Genes (48): ABCA8, AXL, C11orf96, C1QTNF12, CD1D, CD36, CD48, CLIP3, DPP4, DPT, ECM2, FGL2, GNG11, GNG2, GPM6B, GPX3, H1-2, HAPLN1, HDGFL3, HHLA2, HMOX1, INSM1, LIFR, LOX, LY9, MEIS1, MPEG1, MYOT, NRXN1, PCDH9, PCK1, PLP1, PRKAR2B, RARRES2, RDX, RGS2, SCARA5, SCG2, SCN7A, SDC3, SECTM1, SEMA3E, SEMA6A, SLC9A9, SPARCL1, SPIB, TUSC3, XKR4
Column: 170289.f1.pdf-496-TMEM72

Genes (46): AHRR, AIF1, CCNYL1, CD14, CD163, CLEC10A, CLIC5, CNTN1, CPM, CXCL12, DNASE1L3, ESR1, FBLN1, GIMAP6, HIGD1A, HLA-DRB1, HLF, HMCN1, IL1R1, KCTD12, KIF16B, MCC, MEF2C, MFAP4, MMP2, MRC1, NCF4, NEU4, NEURL3, NKX2-3, NOVA1, PALM2AKAP2, PAMR1, PHLPP2, RCAN1, RHOF, SAMD9, SLC17A4, SLC20A1, SLC46A3, SMPDL3A, SRPX, TPK1, UPP1, VCAM1, ZNF75A
Column: 170289.f1.pdf-497-EVI2B

Genes (47): ADAP2, ADCY2, AHCYL2, AKT3, ARMCX1, CCL14, CCL28, CLCN2, CNRIP1, COL28A1, CSF1R, CTSZ, ELOVL6, FOXF1, GGTA1, GJB2, HIP1, HPSE, ITGA8, JAM3, JAZF1, MAF, MAFB, MS4A7, PDGFRA, PEG3, PIEZO2, PLOD2, PPP1R16B, PTGER3, RAB34, RASGRP3, RELL1, RFLNB, RGL1, RUNDC3B, SCD5, SGK1, SLC36A1, SMPD1, SOX10, STAB1, TCF4, TNXB, TRAF3IP3, UNC5C, ZNF677
Column: 170289.f1.pdf-498-GPC6

Genes (47): ABCA6, ANKRD6, ANTXR1, ARHGAP42, ARHGEF6, CACNA2D1, CCDC80, CD84, CLEC3B, CYS1, FOLR2, FOXF2, FXYD1, FZD8, GAS7, GIMAP1, GLTP, HDAC9, IGSF9, ITM2C, ITPKA, KRT20, LAPTM5, LGALSL, MIER3, MYO5A, NAAA, NAP1L3, OLFML2A, PCDH18, PDE2A, PPP1R3C, PTN, RBMS3, RELN, SALL1, SALL2, SHE, SLC2A13, SLC30A4, SPPL2A, SYNC, THBS1, TLCD2, TSPAN3, TTC22, ZCCHC24
Column: 170289.f1.pdf-499-PRDX6

Genes (48): ANKRD13A, APIP, APOE, BACE2, BCAP29, BCL2L11, BMAL1, CEP89, CES2, CFH, CNNM2, CNNM4, COXFA4L3, CPEB3, CYGB, FAS, FERMT1, FUCA1, FXYD6, GLI3, GPD2, HYCC1, ME3, MOB3B, MYLK, MYO15B, NEBL, OLFML1, OSTM1, PDE1A, PDLIM2, PER3, PEX26, PIP5K1B, PRADC1, QTRT1, RNF183, S100P, SAMD5, SAXO5, SLCO2A1, STXBP6, TNS1, TSPAN4, UBE2E2, UGP2, XIAP, ZNF304
Column: 170289.f1.pdf-500-ST3GAL6

Genes (46): ACE2, ACSL6, ASB4, ASCL2, AXIN2, BTNL8, CA4, CBLC, CDX1, CEACAM7, CLCA4, DMBT1, EPN3, ETV4, GAD1, GAL3ST1, GCNT3, GJB5, GPA33, GPR15LG, GRM8, HHLA2, HOXA10, HR, HSD11B2, IGFBP2, KLK10, LRRC19, MS4A12, NOX1, PI3, PLA2G10, PLAC8, PPP1R1B, PRR15, PRSS3, REG1B, ROBO2, SEMG1, SI, SLC13A2, SLC26A2, SLC26A3, SLC51B, TRPM6, UGT8
Column: 170289.f1.pdf-501-CRB2

Genes (46): ADAP1, ANLN, ARHGAP32, ARHGAP8, BCL2L14, BCL2L15, CDC45, CDCA3, CDH17, CEACAM1, CKMT1A, CLDN2, COXFA4L3, DSC3, ESRP1, FXYD3, GGT6, GIPC2, GPX2, HKDC1, HOXA13, HOXA5, HPDL, IHH, ITPKA, LRRC31, NCAPH, NOS2, PAGR1, PITX1, PKP2, PLEK2, PLEKHA6, PLK1, PLS1, PRSS1, PRSS12, RAPGEFL1, SCIN, SELENBP1, SFN, STYK1, TMEM54, TPX2, YBX2, ZG16B
Column: 170289.f1.pdf-502-XK

Genes (48): AASS, ACBD3, ANK1, ANKRD11, AOPEP, ARFGEF3, CDCA7, CHUK, CSTA, EPHX2, FERMT1, GALNT14, GRHL2, HLA-C, HLA-DQB1, INAVA, INSIG1, JMJD7, KBTBD11, KLF5, KLHL14, KRT37, KRT7, KRTAP5-5, LAD1, MAP2, MVP, MXD3, MYO1A, NCOA4, NRARP, PALLD, PCSK9, PRAC1, PRSS8, ROBO2, RPS11, SATB2, SERPINA5, SLC16A6, SLC7A11, SPARC, TFAP2A, TNNT1, TOR1AIP2, TPST2, TRIM2, ZNF133
Column: 170289.f1.pdf-503-TTC22

Genes (42): APOBEC3F, ARHGAP18, ARRDC4, ASNS, CCDC85B, CCDC88B, CCNG2, CHAC1, COL1A1, CTH, DDIT4, EPPK1, FGFBP1, FHL1, GNE, HSPB8, LIPG, METTL27, NES, NEURL1B, NR1D1, OGFRL1, PACSIN1, PBX1, PHF20, PHLDB2, PIR, RASA4, RFX5, RUNDC3B, SCD, SCNN1A, SLC1A3, SLC30A1, STARD4, SYNE3, SYTL2, TOP1, TRIM2, TRIQK, VSNL1, ZBTB18
Column: 170289.f1.pdf-504-DNM3

Genes (42): ACSL5, AGR2, AKR1C2, AQP3, ARID5B, ASB4, C9orf152, CASP1, CBLB, CPA4, CRYGS, DHCR7, FAM3B, GABARAPL1, H2BC5, HACD1, HOXA3, HSD17B7, IDH1, IL27RA, LCK, LPIN1, MANSC1, MECOM, NECTIN3, NR1D2, NT5E, NUP58, PLA2G2A, PRXL2A, RBKS, RNASE4, RNFT2, RPS6KA5, S100A11, SESTD1, TAF9B, THBS1, TM4SF18, TNS3, TSPAN8, UGT1A6
Column: 170289.f1.pdf-505-SREBF1

Genes (43): ABHD12B, AKR1C1, ALDH1A1, ASCL2, AZGP1, CALB1, CARD16, CCR1, CCR6, COXFA4L3, CTSS, DDC, EIF1AY, GAS2, GASK1B, GIMAP2, GNG2, GSTT1, H2BC3, H3C3, HCN1, KRT6B, OXGR1, PDZK1, PIP5K1B, PLAC8, PROX1, PSMB8, QNG1, RARRES1, RASEF, SCCPDH, SCML4, SGK2, SLC35D3, SLC7A7, SORBS1, SPRR3, TFF3, UGT1A3, UGT1A8, ZNF703, ZNF750
Column: 170289.f1.pdf-506-VIL1

Genes (46): A1CF, ACOT1, ANP32E, BCL2L15, CACNA2D4, CD302, CDK6, CGAS, CHFR, CHST11, CXCR3, DNAJC3, DPEP1, ECM1, EDEM1, EHF, EPHB2, FCGRT, FOXA2, GPR39, HSD17B2, IGF1R, IRF8, MAD1L1, MECOM, MGLL, NHSL1, NSUN7, OAS1, PERP, PKP1, PRXL2A, PTGR1, RIN2, RIPK3, RNF128, RNF157, SAYSD1, SDC1, SH3PXD2A, SLC40A1, SORBS2, TNFRSF19, TNFRSF1B, TUSC1, ZNF506
Column: 170289.f1.pdf-507-EPSTI1

Genes (46): ADAMTS17, ANKRD22, APOL6, ARGLU1, ARHGAP26, CHN2, DNM1, EDAR, EPB41L4B, EPHA4, FUT6, GALK2, GNAS, H3C8, HNF1A, HPDL, HSPA12A, IFNGR1, IL20RA, LAMA3, LMO7, LPCAT1, MAP7, MAST4, MED20, MRPS10, MSH3, NF1, PCED1B, PDK3, PLIN2, PRDM1, PRSS1, PRSS2, PSD4, SIGLEC15, SLC16A4, SMARCA2, SPATA13, SRC, TAF8, TBPL1, TCF7, TMEM62, UGT1A4, ZNF260
Column: 170289.f1.pdf-508-CYP3A5

Genes (48): ABHD17C, ARHGAP42, BAIAP2L2, C5, CD68, CHCHD7, COL17A1, CTSH, F5, FBLIM1, FERMT1, FRK, FUT4, GCOM1, GFPT1, HBS1L, HOXC5, IFT88, ITGA6, KALRN, LAMB3, LNX2, MIA2, MIPEP, NAXD, PLEKHA6, PRSS3, PTK6, PTPRB, RABGAP1L, RALGAPA2, RASSF5, RNF6, RPP25, S100A5, SLC25A13, SLC5A1, ST3GAL4, STAMBPL1, TJP2, TMC7, TNRC18, TNS4, TPP2, TRAK1, TSEN15, UBAC2, USH1C
Column: 170289.f1.pdf-509-SEC16B

Genes (49): ABHD12, ADAP1, AGA, ARHGAP42, ARHGEF10L, C1orf56, CASK, CEBPD, CTSD, DPAGT1, EFNB1, ELF3, EPHB3, ESYT2, GLA, GPHRA, GPR160, INPP1, JUN, LAD1, MCTP1, METTL9, MGST1, MKKS, MLKL, MRPS31, MTMR6, NCBP1, NCEH1, PDIA4, PLCH1, PRKCA, PTBP3, RGS14, SATB1, SBF1, SEC23B, SIK1, SNRPA1, SPSB1, ST7, SURF4, TDRKH, TMSB4X, TUBA4A, VDAC1, VOPP1, WNT11, ZNF223
Column: 170289.f1.pdf-510-EPS8L3

Genes (43): ACY1, ADAM22, ARFGEF2, ARHGAP32, B4GALT5, BGN, BICDL1, CCDC82, CDC42SE2, CIB1, DLG3, ETV6, GRK2, GSTK1, GTF2IRD2B, GTPBP3, H4C16, KRT8, LFNG, LMAN2, LMNA, MACF1, MCCC1, MCU, MNX1, MTMR2, NHLRC2, PCGF5, PDIA6, RALGAPA2, RBCK1, RIPK4, ROMO1, SINHCAF, TBC1D31, TCAIM, TIAL1, TMEM164, TOLLIP, UBE2D2, VAPB, ZBTB8A, ZDHHC9
Column: 170289.f1.pdf-511-FAM73B

Genes (46): AGPAT5, AUH, BMP8B, BTN2A2, C20orf96, CCDC24, CCP110, CDCA2, CDKL3, CEPT1, CTNNAL1, DENND5A, DGCR8, DGLUCY, EEF1AKMT2, G2E3, GEMIN5, GTF2H2C_2, HOXB13, IFT57, IMPACT, INSR, INTS2, INVS, KPNA5, KTN1, LAMB2, MYBBP1A, NACC1, PDLIM5, PLD6, QRICH2, RAVER2, RIC1, RPL4, RTTN, SKA1, SLC66A2, SMU1, SPTB, ST6GALNAC6, TOP3B, TRMT1, USP33, YJEFN3, ZMYM1
Column: 170289.f1.pdf-512-GCFC1

Genes (47): ARHGEF37, BAG3, CDH24, CDK9, CENPC, CITED2, CSPG5, DCAKD, DDR2, DOCK1, DUS3L, EDRF1, EFR3A, EIF2AK4, EXOC6B, FXR1, GLG1, HEATR6, HMGB1, HSP90AA1, LRPAP1, LYG1, MAP3K7, MON2, MOSPD1, MTX3, NOC3L, NPC2, NSD1, NTAN1, PCNX1, PHTF2, PNPLA6, POLI, POMT2, PPM1M, RAB11FIP2, RANBP17, RPS28, RUSC2, SENP6, SETD4, SHOX2, SLC25A30, SLC25A39, SRMS, TNFSF12
Column: 170289.f1.pdf-513-ACCN2

Genes (45): ANKRD36B, BNIP3L, BTRC, C18orf54, CBX7, CELSR2, CHST3, CNOT7, DCLK2, DDHD1, DOCK7, ELAC1, ENTREP1, ERI1, F8, GPAM, IFT38, IFT74, INPP5E, KCTD6, KSR2, LHPP, LYPLAL1, MAMLD1, NR2F2, NTN5, OSBP2, PIK3C3, PLA2G6, POFUT3, PRKAR1A, RAD51C, RBM4, RNFT2, RNGTT, SEC31B, SSX2IP, TBC1D32, TGFB1I1, TOP3A, TPST1, TRAF3, UNC119, WDR7, ZSCAN20
Column: 170289.f1.pdf-514-ZCCHC11

Paper: PMC4060771 (part 6 of 9)
